Source: Rummagene, which extracts columns of genes from supplementary tables. Genes are given as human symbols even where the study used another organism, and not in the table's order.

Genes (54): ABCA12, ALDH1A3, ANXA1, ARG1, CALCB, CALML3, CD44, CERS3, CES1, CNFN, CRABP2, CRCT1, CWH43, CXCL5, DAPL1, DHRS9, DSC3, DSG3, EMP1, EPHX3, IL36G, KLK13, KRT13, KRT14, KRT16, KRT17, KRT4, KRT5, KRT6A, KRT6B, KRT84, LY6G6C, LYPD3, MT-ATP6, MT-ND6, PGLYRP4, PLA2G4C, PPBP, PRSS27, PSCA, RETNLB, RPTN, SERPINB10, SERPINB11, SERPINB2, SPINK5, SPRR1A, SPRR1B, SPRR2D, SPRR3, TACSTD2, TMPRSS11A, TMPRSS11D, TMPRSS11E
Column: pone.0068876.s006.docx-0-Gene_symbol; pone.0068876.s006.docx-0-Description
Caption: after 2 cycles of DSS while 90 genes were uniquely upregulated after additional recovery (**Table S5**)  The 90 significantly upregulated genes uniquely upregulated after additional recovery (2 cycles of DSS administration followed by an additional recovery period compared to 2-cycles DSS colitis). (DOCX)  Click here for additional data file

Genes (49): ARHGDIB, BANK1, CCL8, CD177, CD180, CD19, CD52, CD53, CD72, CD74, CD79A, CD79B, CHRDL2, CLCA4, CPT1B, CR2, CXCL13, CXCL9, CYBB, DERL3, DHRS9, DUOXA2, GPNMB, IDO1, IKZF3, IL1A, IL1B, IL2RG, LAPTM5, LCN2, LRG1, LY86, MFSD2A, MMP13, MPEG1, MS4A1, MT-ND6, MYL7, NLRC5, NOS2, PLA2G2A, PSMB8, PTPRC, PYHIN1, REG3G, RETNLB, SPRR1A, TAP1, ZBP1
Column: pone.0068876.s003.docx-0-Gene_symbol
Caption: genes were identified out for 1, 2 and 3 cycles colitis combined (Figure 8A, **Table S2**)  The 72 unique genes identified in the top 50 significantly upregulated genes of 1-, 2-, and 3-cycles DSS colitis (FDR<0.05, FC>2) (fold change versus controls). (DOCX)  Click here for additional data file

Genes (43): ARG1, CALCB, CD79A, CLCA4, CNFN, CRCT1, CXCL9, DAPL1, DHRS9, DSG3, FABP5, GPNMB, IDO1, IL2RG, KLK13, KRT13, KRT14, KRT4, KRT5, KRT6A, LTF, LY6D, LY6G6C, LYPD3, MFSD2A, MYL7, PPBP, PSCA, REG3G, RETNLB, SERPINB10, SERPINB11, SERPINB2, SPINK5, SPRR1A, SPRR1B, SPRR2D, SPRR3, TACSTD2, TGM1, TMPRSS11A, TMPRSS11D, TRIM29
Column: pone.0068876.s005.docx-0-Gene_symbol
Caption: first the top 50 genes significantly upregulated in the 2-cycles group with additional recovery (**Table S4**)  Top 50 significantly upregulated genes in 2-cycles DSS colitis with additional recovery (fold change versus controls). (DOCX)  Click here for additional data file

Genes (20): CXCL10, CXCL9, DAPL1, IDO1, KRT13, KRT14, KRT4, KRT5, KRT6A, KRT6B, LCN2, LRG1, LTF, MMP13, MMP3, PPBP, PSCA, REG3G, RETNLB, TGM3
Column: pone.0068876.s002.docx-0-Gene_symbol
Caption: probe sets with the highest variation in expression across the 30 arrays (Figure 6, **Table S1**)  Unsupervised hierarchical clustering of the top 50 gene probe sets with the highest variation in expression across the 30 arrays. (DOCX)  Click here for additional data file

Genes (33): ACOD1, CCL2, CCL3, CCL5, CEMIP, CLCA4, CLEC4E, CXCL10, CXCL2, CXCL5, CXCL9, CXCR2, CYBB, EREG, GBP2, GBP5, HP, IDO1, IL1A, IL1B, LCN2, LRG1, MFSD2A, MMP10, MMP13, MMP3, NOS2, REG3G, RETNLB, S100A8, S100A9, SLC7A11, TIMP1
Column: pone.0068876.s004.docx-0-Gene_symbol
Caption: chronic colitis (Figure 8) with the top 50 significantly upregulated genes in acute colitis (**Table S3**)  Top 50 significantly upregulated genes in acute colitis (fold change versus controls). (DOCX)  Click here for additional data file

Paper: PMC3720888
